Paper: PMC5626779
Source: Rummagene, which extracts columns of genes from supplementary tables. Genes are given as human symbols even where the study used another organism, and not in the table's order.

Column: 41598_2017_12981_MOESM2_ESM.xls-Supplementary_Table_5-Supplementary_Table_5_Neurodevelopmental_disease_gene_sets
Caption: a small region in between CA3 and the dentate gyrus, and lowest in the CA**2**  Supplementary Tables 2-6
Genes (822): A2M AADACL2 AARSD1 ABCA12 ABCA13 ABCA2 ABCC8 ABI2 ABI3BP ACACA ACACB ACO1 ACP2 ACRBP ACTN4 ADA2 ADAM18 ADAM22 ADAM33 ADAMTS7 ADCY5 ADGRB3 ADGRE1 ADGRG5 ADGRL2 ADGRV1 ADNP AGAP2 AGK AGO1 AHNAK2 AK1 ALDH3B2 ALG13 ALK ALMS1 AMY2B ANK2 ANK3 ANKS1A ANO5 ANTXR1 AP3B1 AP3B2 AP3D1 AP3M1 APAF1 APH1A APOC3 AREL1 ARFGAP3 ARFGEF2 ARHGAP21 ARHGAP30 ARHGAP45 ARHGEF10L ARID1B ARIH1 ARMC9 ASAH2 ASB1 ASB14 ASH1L ATP10D ATP12A ATP1B1 ATP2B4 ATP7B B9D1 BCHE BCL11A BCORL1 BEST3 BICRAL BIRC6 BLTP2 BMP1 BRCA2 BRD1 BRD4 BRSK2 BRWD1 BTN1A1 C15orf40 C1GALT1 C2CD3 C2orf42 C3 CACHD1 CACNA1D CACNA1E CACNA1S CACNA2D3 CAD CAMK2G CAMSAP1 CAP1 CAPN10 CAPN14 CAPN9 CASK CATSPERG CBX4 CCAR2 CCDC14 CCDC15 CCDC18 CCDC90B CCNT1 CD151 CD72 CDC42BPB CDCA7L CDH5 CDX2 CEP350 CERS6 CERT1 CFAP251 CFAP61 CFAP74 CGNL1 CHAMP1 CHD1 CHD2 CHD3 CHD7 CHD8 CHRND CIAO1 CISH CIT CLCA2 CLCN7 CLRN3 CNGA3 CNGB1 CNOT1 CNOT3 CNOT4 CNOT6 CNPY2 CNST COL12A1 COL25A1 COL26A1 COLEC12 CPA4 CPZ CSAD CSDE1 CSMD1 CST9 CSTA CSTF2T CTNNA2 CTNNB1 CTTNBP2 CUBN CUL3 CUL5 CUX2 CYP4F12 CYP4F3 CYP4Z1 DAB2 DAG1 DBH DBR1 DCAF11 DCAF4 DCAF4L2 DCAF5 DDB1 DDR2 DDX20 DDX3X DEAF1 DENND10 DENND5A DENND5B DENR DEPDC7 DGKH DHX9 DICER1 DIP2A DIP2C DISC1 DLEC1 DLG4 DLL1 DNAH10 DNAH11 DNAH17 DNAH2 DNAH5 DNAH9 DNAJB9 DNMT3A DOCK9 DPP3 DST DUS1L DUSP14 DUSP15 DUSP3 DXO DYNAP DYNC1H1 DYRK1A DYRK1B EBAG9 ECM2 EEF1A2 EFCAB5 EFCAB6 EFCAB8 EFR3A EFS EGFR EHD2 EIF3G EIF4A1 EIF4G1 ELAPOR1 ELK1 ELOVL1 ELP1 EMC4 ENPP2 EP400 EPHA1 EPHB2 EPHX2 ERMP1 ERP44 ESS2 ETFB FAM120B FAM177B FAM8A1 FAM91A1 FAT1 FBH1 FBN1 FBXL6 FBXO10 FBXW9 FCGBP FCRL6 FEZF2 FGD3 FGF22 FHDC1 FLG FN1 FOXP1 FRAS1 FREM3 FRYL G3BP2 GABRB3 GAK GALNT17 GALNT18 GALNT9 GATAD2B GCN1 GIMAP8 GJA10 GLMN GLRA2 GNAS GNRHR GOLGA3 GOLGA4 GORASP2 GPR139 GPR146 GPR84 GPRASP1 GPRIN3 GPS1 GRB14 GRIA1 GRIN2A GRIN2B GRM5 GRM7 GSAP GSE1 GSKIP GTF2IRD1 GTF3C1 GTPBP8 GYPE H2AC8 H2AZ2 HADHA HDAC9 HDGFL2 HDLBP HECTD1 HERC1 HIGD2A HIVEP2 HMGXB3 HNRNPF HNRNPUL1 HRH2 HSD3B1 HSPA4 HSPB2 HTATIP2 ICA1 IFIH1 IFNA4 IGSF3 IKBIP IL20RB INCENP INPP5B IQCE IQGAP2 IQGAP3 IQSEC2 IRF2BPL ITGA5 ITGA7 ITGB3 ITPR1 ITSN2 JCAD JMJD1C JMJD7-PLA2G4B JUP KANK1 KANSL2 KATNAL2 KCNA3 KCNC1 KCNH1 KCNK12 KCNMA1 KCNQ3 KCNS1 KCTD20 KDM1A KDM1B KDM6B KIAA0232 KIAA1549 KIF18A KIF20B KIF5C KIRREL2 KIRREL3 KMT2A KMT2C KMT2E KMT5B KRABD3 KRT27 KRT32 KRT80 KRTAP9-3 L1TD1 L3MBTL1 LAMB2 LAMB3 LAMC3 LCN10 LHFPL3 LIX1 LLGL1 LMTK3 LRP1 LRP2 LRRC31 LRRC40 LTBP1 LTN1 LVRN LY6G6F LZTR1 MACC1 MADD MANSC1 MAP3K1 MAP4 MAPK13 MAT1A MBD5 MBNL1 MCAM MCOLN3 MDM2 MDN1 MECP2 MED13L MEF2C MEGF11 MEP1B METTL14 MFAP3 MFRP MGAT5B MIB1 MICAL2 MINDY2 MKI67 MLH1 MMP8 MMRN2 MOB4 MPDZ MPHOSPH8 MPO MR1 MROH7 MRTFB MSH6 MST1R MTCL3 MTF1 MTHFS MTMR12 MTMR2 MTMR9 MUC16 MUC17 MUC2 MUC4 MUC5B MYB MYBBP1A MYCBP2 MYH10 MYH2 MYH9 MYO1E MYO7B MYO9B MYOF MYT1L NAA10 NAA40 NACA NAPRT NAV2 NAXD NCAPD2 NCKAP1 NCOR1 NDUFA10 NEB NEK1 NEK5 NF1 NFIA NGEF NIBAN2 NISCH NLGN1 NLRX1 NOLC1 NOTCH3 NPFFR2 NR2F1 NR3C2 NR4A2 NRXN1 NSUN7 NTM NTNG1 NTRK3 NUAK1 NUP133 OBSL1 ODF2L OPLAH OPRL1 OR10Z1 OR11L1 OR2F2 OR52E6 OR5AC2 OR5M1 OR5M9 OR8H1 OSBPL9 OSER1 OTUD7A PACS2 PAEP PAFAH1B2 PAOX PAX5 PBRM1 PCDHA13 PCDHB16 PCDHB4 PCNX1 PCOLCE PDCD1 PDGFD PDHA1 PDIA6 PDLIM1 PER1 PEX5L PFKM PGAP6 PHACTR1 PHF19 PHF2 PHF3 PHIP PIAS1 PIGR PIK3R2 PIK3R3 PITPNM3 PIWIL4 PLCD4 PLD5 PLEKHA4 PLEKHA8 PLG PLOD3 PLXDC1 PLXNB1 PLXNB2 PM20D1 PNISR PNPLA7 POGZ POLQ POLR2A POLRMT POU3F4 PPIP5K2 PPM1D PPP1R15B PPP1R26 PPP2R1B PPP2R5D PPRC1 PRAMEF12 PRCP PRKCA PROS1 PROX2 PRPF39 PSEN1 PSG7 PSMA7 PSMG4 PTEN PTGES PTGR1 PTK7 PTPRK PTPRM PWWP2A PXDN PYHIN1 RAB2A RAB43 RABL6 RAD21L1 RANBP17 RAPGEF1 RB1 RBL2 RBM20 RBM27 RBM33 RBMS3 RDH8 RELN REST RETN RFWD3 RFX2 RFX8 RGMA RGS22 RHOT2 RIC1 RIC8A RIMS1 RIMS2 RNF123 RNF38 RNPEPL1 RO60 ROS1 RPL21 RPS6KA3 RTF1 RTN4RL1 RTP5 RUVBL1 RYR1 S100G SATB2 SBF1 SBF2 SCARB2 SCN11A SCN1A SCN2A SCN8A SCP2 SCRIB SCUBE2 SDHA SEC24D SEMA4G SESN2 SETBP1 SETD2 SETD5 SETDB2 SF1 SFPQ SGSM3 SH2D3C SH3RF3 SHANK2 SLC17A3 SLC22A9 SLC25A29 SLC25A39 SLC26A5 SLC26A9 SLC2A1 SLC2A10 SLC30A5 SLC39A5 SLC4A2 SLC5A1 SLC6A1 SLC6A13 SLC6A3 SLC6A8 SLC7A7 SLCO1C1 SLCO4A1 SLFN5 SMAD2 SMARCC1 SMARCC2 SMC3 SMCHD1 SNAPC5 SND1 SNRK SNTG1 SNX5 SNX9 SORCS1 SP7 SPAG17 SPANXD SPAST SPATA13 SPATA31F1 SPMIP8 SPP2 SRBD1 SRCAP SREBF2 SRGAP3 SRPRA ST3GAL3 ST3GAL6 STAG1 STARD9 STAT2 STIL STK11 STK36 STXBP1 STXBP3 SUCLA2 SUPT16H SV2B SVIL SWAP70 SYNCRIP SYNE1 SYNGAP1 SYNRG TANC2 TAS2R10 TAS2R3 TATDN2 TBC1D23 TBC1D2B TBL1XR1 TBR1 TBX18 TCF3 TCF4 TCF7L1 TECTA TEKT1 TET1 TGM3 THBS3 THSD7A TIPIN TLK2 TM4SF19 TMC4 TMEM178A TMEM41A TMEM62 TMPRSS12 TMPRSS2 TNK2 TNKS TNKS2 TNPO2 TOP1 TOP3B TOPORS TPK1 TRAF7 TRAPPC14 TRDMT1 TREH TRIM17 TRIM6 TRIO TRIP12 TROAP TRPM5 TRPM7 TRPV5 TRRAP TSC2 TSNARE1 TSPAN17 TSPYL5 TSR2 TTF2 TTN TUBA1A TUBGCP4 TUBGCP5 TUSC3 TXNDC5 UBE3C UBN2 UBR3 UBTF UGGT1 UGT2B10 UIMC1 UNC80 UPF3A USH2A USP15 USP24 USP40 USP46 USP8 UTP14C UTP20 VAV3 VCP VNN1 VPS18 VPS39 VPS4A VWCE WAC WDFY3 WDR4 WDR55 WDR73 WHR1 XIRP1 XPO5 YTHDC2 ZBTB18 ZBTB41 ZC3H12B ZFP69 ZFYVE16 ZFYVE26 ZKSCAN5 ZMAT5 ZMYM2 ZMYM6 ZMYND11 ZMYND12 ZMYND8 ZNF213 ZNF292 ZNF311 ZNF335 ZNF33A ZNF366 ZNF404 ZNF420 ZNF425 ZNF445 ZNF451 ZNF540 ZNF594 ZNF638 ZNF644 ZNF700 ZNF761 ZNF813 ZNF831 ZNF860

Column: 41598_2017_12981_MOESM2_ESM.xls-Supplementary_Table_5-Unnamed_1
Caption: a small region in between CA3 and the dentate gyrus, and lowest in the CA**2**  Supplementary Tables 2-6
Genes (703): ABAT ABCA7 ACTN4 ACY1 ADA ADAMTS18 ADARB1 ADCY5 ADK ADNP ADORA2A ADORA3 ADRB2 ADSL AFF2 AFF4 AGAP1 AGBL4 AGMO AGTR2 AHI1 ALDH1A3 ALDH5A1 ALOX5AP AMPD1 AMT ANK2 ANK3 ANKRD11 ANKS1B ANXA1 AP1S2 APBA2 APC APH1A APP AR ARHGAP11B ARHGAP15 ARHGAP24 ARID1B ARNT2 ARX ASH1L ASMT ASS1 ASTN2 ASXL3 ATG7 ATP10A ATP2B2 ATRNL1 ATRX ATXN7 AUTS2 AVPR1A BAIAP2 BBS4 BCAS1 BCKDK BCL11A BCL2 BDNF BICDL1 BIN1 BIRC6 BRAF BRCA2 BTAF1 C12orf57 C4B CA6 CACNA1B CACNA1C CACNA1D CACNA1F CACNA1G CACNA1H CACNA1I CACNA2D3 CACNB2 CADM1 CADM2 CADPS2 CAMK4 CAMSAP2 CAMTA1 CAPRIN1 CBS CC2D1A CD38 CD44 CD99L2 CDC42BPB CDH10 CDH11 CDH22 CDH8 CDH9 CDKL5 CDKN1B CECR2 CELF4 CELF6 CEP290 CEP41 CHD2 CHD7 CHD8 CHRM3 CHRNA7 CHRNB3 CHST5 CIB2 CIMAP1D CLSTN3 CLTCL1 CMIP CNR1 CNR2 CNTN3 CNTN4 CNTN5 CNTN6 CNTNAP2 CNTNAP3 CNTNAP4 CNTNAP5 COP1 CREBBP CSMD1 CSNK1D CTCF CTNNA3 CTNNB1 CTTNBP2 CUL3 CX3CR1 CXCR3 CYFIP1 CYP11B1 DAB1 DAGLA DAPK1 DAPP1 DCTN5 DCUN1D1 DCX DDC DDX11 DDX53 DEAF1 DEPDC5 DGKZ DHCR7 DIAPH3 DIP2A DIPK2A DISC1 DLG1 DLG4 DLGAP1 DLGAP2 DLGAP3 DLX1 DLX2 DLX6 DMD DMPK DNAH10 DNAJC19 DNER DNM1L DOCK10 DOCK4 DOLK DPP10 DPP6 DPYD DRD1 DRD2 DRD3 DSCAM DST DUSP22 DYDC1 DYDC2 DYRK1A EEF1A2 EFR3A EGR2 EHMT1 EIF4E EIF4EBP2 EML1 EMSY EN2 EP300 EP400 EPC2 EPHA6 EPHB2 EPHB6 EPS8 ERBB4 ERBIN ERG ESR1 ESR2 ESRRB ETFB EXOC3 EXOC5 EXOC6 EXOC6B EXT1 F13A1 FABP3 FABP5 FABP7 FAM135B FAN1 FAT1 FBXO15 FBXO33 FBXO40 FER FEZF2 FGA FGD1 FGFBP3 FHIT FLT1 FMR1 FOLH1 FOXG1 FOXP1 FOXP2 FRK FRMPD4 GABRA1 GABRA3 GABRA4 GABRB1 GABRB3 GABRQ GAD1 GALNT13 GALNT14 GAN GAP43 GAS2 GATM GDA GIGYF1 GLO1 GLRA2 GNA14 GNAS GNB1L GOLM2 GPC6 GPD2 GPHN GPR139 GPR37 GPX1 GRID1 GRID2 GRID2IP GRIK2 GRIK3 GRIN1 GRIN2A GRIN2B GRIP1 GRM1 GRM4 GRM5 GRM8 GRPR GSK3B GSN GSTM1 GTF2I GUCY1A2 HCFC1 HCN1 HDAC4 HDAC6 HEPACAM HERC2 HLA-A HLA-DRB1 HMGN1 HNRNPH2 HOMER1 HOXA1 HOXB1 HRAS HS3ST5 HSD11B1 HTR1B HTR2A HTR3A HTR3C HTR7 HUWE1 HYDIN ICA1 IL16 IL1R2 IL1RAPL1 IL1RAPL2 IMMP2L INPP1 IQSEC2 ITGA4 ITGB3 ITGB7 JARID2 JMJD1C KANK1 KATNAL2 KCND2 KCNJ10 KCNJ12 KCNJ15 KCNJ2 KCNMA1 KCNQ2 KCNQ3 KCNT1 KCTD13 KDM5B KDM5C KDM6B KHDRBS2 KIAA1586 KIF13B KIF5C KIT KLC2 KMO KMT2A KMT2C KMT2E KMT5B KPTN LAMA1 LAMB1 LAMC3 LEP LIN7B LMX1B LPL LRFN5 LRP2 LRP2BP LRPPRC LRRC1 LRRC7 LZTS2 MACROD2 MAGED1 MAGEL2 MAL MAOA MAOB MAP2 MAPK1 MAPK12 MAPK3 MAPK8IP2 MARK1 MBD1 MBD3 MBD4 MBD5 MBD6 MC4R MCC MCPH1 MDGA2 MECP2 MED12 MED13L MEF2C MET MIB1 MRTFB MSN MSR1 MTF1 MTHFR MTR MTX2 MYH4 MYO16 MYO1A MYO9B MYOZ1 MYT1L NAA15 NBEA NCKAP1 NCKAP5 NCKAP5L NDUFA5 NEFL NELL1 NEXMIF NF1 NFIA NIPA1 NIPA2 NIPBL NLGN1 NLGN2 NLGN3 NLGN4X NLGN4Y NOS1 NOS1AP NOS2 NPAS2 NR3C2 NRCAM NRG1 NRP2 NRXN1 NRXN2 NRXN3 NSD1 NSMCE3 NTNG1 NTRK1 NTRK3 NXPH1 OGT OPHN1 OPRM1 OR1C1 OTX1 OXTR P2RX4 PAFAH1B1 PAH PARD3B PATJ PAX5 PCDH10 PCDH15 PCDH19 PCDH8 PCDH9 PCDHA1 PCDHA10 PCDHA11 PCDHA12 PCDHA13 PCDHA2 PCDHA3 PCDHA4 PCDHA5 PCDHA6 PCDHA7 PCDHA8 PCDHA9 PCDHAC1 PCDHAC2 PCDHGA11 PDE1C PDE4A PDE4B PDZD4 PECR PER1 PEX7 PHF2 PHF8 PIK3CG PIK3R2 PINX1 PITX1 PLAUR PLCB1 PLCD1 PLN PLXNA4 POGZ POMGNT1 PON1 POT1 PPFIA1 PPP1R1B PPP1R3F PRICKLE1 PRICKLE2 PRKCB PRKD1 PRKN PRODH PRSS38 PRUNE2 PSD3 PSMD10 PTCHD1 PTEN PTGER3 PTGS2 PTPN11 PTPRB PTPRC PTPRT PXDN RAB11FIP5 RAB19 RAB39B RAI1 RAPGEF4 RASD1 RASSF5 RB1CC1 RBFOX1 RBM8A RBMS3 REEP3 RELN RERE RGS7 RHOXF1 RIMS1 RIMS3 RNPS1 ROBO1 ROBO2 RORA RPL10 RPP25 RPS6KA2 RPS6KA3 SAE1 SATB2 SBF1 SCFD2 SCN1A SCN2A SCN5A SCN7A SCN8A SDC2 SDK1 SEMA5A SERPINE1 SETBP1 SETD2 SETD5 SETDB1 SETDB2 SEZ6L2 SGSH SGSM3 SH3KBP1 SHANK1 SHANK2 SHANK3 SLC16A3 SLC16A7 SLC1A1 SLC1A2 SLC22A15 SLC24A2 SLC25A12 SLC25A14 SLC25A24 SLC25A27 SLC29A4 SLC30A5 SLC35A3 SLC38A10 SLC39A11 SLC4A10 SLC6A3 SLC6A4 SLC6A8 SLC9A6 SLC9A9 SLCO1B3 SLIT3 SLITRK5 SMG6 SNAP25 SND1 SNRPN SNTG2 SNX19 SOD1 SOX5 SPAST SRD5A2 SRRM4 ST7 ST8SIA2 STK39 STX1A STXBP1 STXBP5 SUCLG2 SYAP1 SYN1 SYN2 SYN3 SYNE1 SYNGAP1 SYT17 SYT3 TAF1C TAF1L TBC1D5 TBC1D7 TBL1X TBL1XR1 TBR1 TBX1 TCF20 TCF4 TCF7L2 TDO2 TERB2 TGM3 TH THAP8 THBS1 THRA TLK2 TM4SF20 TMEM231 TMLHE TNIP2 TNN TNRC6B TOMM20 TOP1 TOP3B TPH2 TPO TRIM33 TRIO TRIP12 TRPC6 TRPM1 TSC1 TSC2 TSN TSPAN7 TSPOAP1 TTI2 TTN TUBGCP5 TYR UBA6 UBE2H UBE3A UBE3B UBE3C UBL7 UBR5 UBR7 UPB1 UPF2 UPF3B USP9Y UTRN VASH1 VIL1 VIP VPS13B WAC WDFY3 WDR93 WNK3 WNT1 WNT2 XIRP1 XPC XPO1 YEATS2 YTHDC2 YWHAE ZBTB16 ZBTB20 ZMYND11 ZNF18 ZNF385B ZNF407 ZNF517 ZNF713 ZNF774 ZNF8 ZNF804A ZNF827 ZSWIM5

Column: 41598_2017_12981_MOESM2_ESM.xls-Supplementary_Table_5-Unnamed_2
Caption: a small region in between CA3 and the dentate gyrus, and lowest in the CA**2**  Supplementary Tables 2-6
Genes (43): ADD2 ADRA2A AKT1 AOC1 APP BDNF BTBD9 CACNA1C CACNG2 CARTPT COL2A1 CSF2 CYP2J2 DAO DBH DISC1 DNMT3L DTNBP1 EPB41L3 ERBB2 GNPAT HTR2A LAMC2 LEP MAPT MYCN NRG3 NTF3 NUFIP2 PIK3CA PIK3CB PIK3CD PIK3CG POMC PON1 PPARG PSEN1 PSEN2 PTEN RASD2 SLC6A3 SLC6A4 SLC6A8

Column: 41598_2017_12981_MOESM2_ESM.xls-Supplementary_Table_5-Unnamed_3
Caption: a small region in between CA3 and the dentate gyrus, and lowest in the CA**2**  Supplementary Tables 2-6
Genes (82): ABO ACTBL2 AQP6 ARSD BDKRB2 BDNF BTBD9 CCKBR CDH17 CDH2 CDH9 CNTNAP2 COMT CSF2 CYP19A1 CYP2C19 CYP2D6 DLG4 DLGAP3 DNASE1L3 DRD2 DRD3 DRD4 ESR1 ESR2 GABBR1 GAD1 GJB2 GRIA3 GRIK2 GRIK3 GRIK5 GRIN2B HOXB8 HSPB3 HTR1B HTR1D HTR2A HTR3A HTR3C HTR3D HTR3E HTT ITK KIF22 KRT20 LAMC2 LBX1 LCA5 LCT MAOA MEIS2 MOG NPSR1 NTF3 NTRK2 NTRK3 OLIG1 OLIG2 OMD OR2AG1 PBX1 PPIG PRKCD RYR3 SGCE SLC14A2 SLC1A1 SLC22A3 SLC6A3 SLC6A4 SLITRK1 SLITRK5 SRI TDO2 TNF TOR1A TPH2 TSPO UBD UCP2 UTS2R

Column: 41598_2017_12981_MOESM2_ESM.xls-Supplementary_Table_5-Unnamed_4
Caption: a small region in between CA3 and the dentate gyrus, and lowest in the CA**2**  Supplementary Tables 2-6
Genes (60): ACOT13 ARHGEF2 ARSD ATP2C2 CMIP CNTNAP2 CNTNAP5 COMT CYP19A1 DCDC2 DGKI DNAAF4 DNTT DOCK4 DRD4 DYM ELK1 EPM2A ESR2 EVA1A FMR1 FOXP2 GABBR1 GCFC2 GRIN2B HMGB1 HRAS KCNH4 KCNH8 KIAA0319 KIAA0319L LRRTM1 MC5R MRPL19 NEDD4L NHLRC1 NRGN NRSN1 PARP1 PCNT PCSK6 PLCB2 PRMT2 PRTG RAN RENBP ROBO1 S100B SEMA6A SFPQ SHC2 SLC2A3 SLC2A4RG SLIT2 SLIT3 TACR1 TCF4 TDP2 VAPA ZNF804A
